Paper: PMC6899515
Source: Rummagene, which extracts columns of genes from supplementary tables. Genes are given as human symbols even where the study used another organism, and not in the table's order.

Column: mmc2.xlsx-Sheet1-Gene
Caption: cell-cell interactions. First, we manually classified genes into non-overlapping categories based on prior annotations (**Table S1**)  Table S1. Manual Gene Classification for the Hippocampus RNA Dataset (seqFISH Data), Related to Figure 4The first column corresponds to the gene name as given in Shah et al. (2017). The second column corresponds to the manual classification of the gene
Genes (238): ACTA2 AHR ALX1 AR ARID2 ARID3A ATM ATR BACH1 BACH2 BARHL1 BHLHE41 BLZF1 CAMK2B CBFA2T3 CDC5L CDC6 CEBPG CHAT CIITA CLDN5 CLOCK CREB1 CTNNB1 CTSS DDX3X DLX2 DMBX1 E2F2 E2F7 EGF EHF ELF1 ELF2 ELF4 ELK4 EMX2 EN1 EN2 EOMES ESR2 ESRRB ESRRG ETS1 ETV3 FBLL1 FOXA1 FOXB1 FOXC1 FOXD3 FOXD4 FOXJ1 FOXN1 FOXN4 FOXO1 FOXO4 FOXP3 GABPA GAD1 GATA4 GATA5 GATA6 GFI1 GJA1 GLI1 GLI2 GLI3 GMEB2 GRHL1 HIC1 HLTF HNF1A HOXA1 HOXB3 HOXB8 HOXB9 HOXD12 HOXD13 HTR3A IKZF1 IRF2 IRX4 IRX5 KLF1 LHX1 LHX3 LHX5 LHX6 LMX1A LPP MAFK MAML3 MED14 MFGE8 MITF MN1 MNAT1 MOG MTF2 MXD1 MYB MYBL1 MYBL2 MYCN MZF1 NDNF NEUROD4 NFATC3 NFATC4 NFE2L2 NFE2L3 NFIA NFIL3 NFKB2 NFKBIZ NFYA NGEF NHLH1 NKX3-1 NOTCH3 NPAS3 NR2E1 NR2F2 NR3C2 NR4A3 NR5A1 ONECUT2 OPALIN PAX1 PAX2 PAX3 PAX6 PAX7 PAX9 PAXIP1 PBX3 PDGFRA PGR PHOX2B PIAS3 PIN1 PKNOX1 PKNOX2 PLAG1 PML POLR2B POU3F2 POU4F1 PPARA PPARGC1B PRDM1 PTCH1 RBAK RBPJ RBPJL RELB RELN REST RFX2 RFX4 RNF2 RORC RUNX1 RUNX3 RXRA RXRB RYBP SALL1 SALL3 SALL4 SATB1 SCML2 SIN3A SIX4 SLC17A7 SLC17A8 SLC1A2 SLC5A7 SLC6A3 SLC6A8 SMAD3 SMAD5 SMAD9 SMARCA4 SMYD1 SNCG SOX11 SOX13 SOX17 SOX5 SOX6 SOX9 SP1 SP7 SP8 SREBF1 SST TAF2 TAF4B TAF6L TAL1 TBR1 TBX15 TBX2 TBX21 TBX4 TCF23 TFAP2B TFAP2E TFDP2 TH TIAM1 TMF1 TOPORS TRIM33 TRPS1 TSC2 TTF1 UACA UNCX VAV1 VDR VEZF1 VIP VSX1 VSX2 WT1 WWTR1 XDH ZBTB33 ZFP64 ZIC2 ZIC3 ZIC4 ZIC5 ZNF423 ZNF496 ZSCAN21
